Source: Rummagene, which extracts columns of genes from supplementary tables. Genes are given as human symbols even where the study used another organism, and not in the table's order.

Genes (8): TLR2, TLR3, TLR4, TLR5, TLR6, TLR7, TLR8, TLR9
Column: viruses-10-00312.nxml--PRR
Caption: using 1% goat serum. Cells were then incubated with 50 µL of primary antibodies (**Table 2**)  Primary and secondary antibodies used for the estimation of PRRs in MK1-OSU and SD-PJEC cells by flow cytometryTLR2TLR3TLR4TLR5TLR6TLR7TLR8TLR9MDA5, RIG-I

Paper: PMC6024858
